Source: Rummagene, which extracts columns of genes from supplementary tables. Genes are given as human symbols even where the study used another organism, and not in the table's order.

Genes (45): ACTL6A, ARID5B, AXIN2, CALHM2, CAVIN1, CLIP4, CMTM3, CTAGE4, CTDSP2, DAB2, DACT1, ELK3, EMP1, FAM43A, ITGA2, KATNAL1, KRTAP2-3, MALT1, MOSPD1, MYEOV, NAV3, NR2C2, NR2F1, RIGI, SAMD9, SERPINE1, SFN, SGPP1, SH3D19, SH3RF2, SLC12A2, SLC2A3, SLC39A10, SMAD3, SMURF2, SOX4, SPTSSB, STXBP4, TIMP2, TRIM52, TRIML2, VEZF1, ZBTB20, ZNF107, ZNF827
Column: main.nxml--Gene_Symbol
Caption: the expression of 82 and decreased the expression of 53 mRNAs (Tables 3 and **4**)  List of downregulated transcripts in the HCT116 p53 -/- subline following IGG treatmentLINC00857CMTM3SERPINE1SGPP1PCF11-AS1STXBP4CTDSP2DACT1CLIP4GAS6-AS2TIMP2MIR1305MALT1MOSPD1DAB2ZNF107ANKRD20A3NR2C2DDX58PTRFSFNACTL6AAXIN2TRIM52ZBTB20ARID5BTRIML2FAM43AID2BSH3D19ZNF827CTAGE4SH3RF2SMURF2VEZF1CALHM2IGHD2-2UCA1SLC2A3SPTSSBMYEOVEMP1ITGA2SAMD9SLC39A10SMAD3ELK3SLC12A2NAV3KATNAL1SOX4KRTAP2-3NR2F1

Paper: PMC9019238
